Paper: PMC10766209
Gene lists read by software from the paper's tables and supplementary files (Rummagene). Names were converted to human gene symbols, whatever the organism studied; row order is not kept.

Column: MOL2-18-62-s011.xlsx-Table_S5-Gene
Caption: strongly correlated (r = 0.54, P = 5.35 × 10−11, Fig. 4A, see Table **S5**)  Table S5. Concordant overlap of differentially expressed genes and proteins resulting from transcriptomic and proteomic analyses of HT29 Luc vs. CD44 kd xenograft tumors  Click here for additional data file
Genes (130): RARS1 PFDN5 MRPS7 QPCT AGO2 CTSE GUSB NUP37 ATP6V1D SEC61B CLMN EDF1 SCAMP2 ITGA1 LPCAT1 GPX2 COX7A2 CACYBP LAMA3 IMP4 CHMP2A CSRP2 MPDU1 CRABP2 DYNLT1 CD44 DSC2 ANKFY1 MTX2 TIMP1 TSTD1 CYC1 LZIC ADK MRPL12 ETHE1 TIMM13 MRPL50 PURA TSPO TBXAS1 UNC13D COPS5 MRPS18A ACOT13 AKAP12 MRPS21 GNA11 HSPA1B GFPT1 SPINT2 VDAC3 PIGU PPP2R5D MARCKS MEMO1 MUC5AC SLC16A3 CBLC CHP1 VPS29 BAIAP2L1 RSU1 FRYL ATP6V1G1 OAS2 ERAP1 OSBPL2 COX6B1 LGALS3BP HNF1B LSM5 ARL1 CEACAM5 EML4 FKBP3 SEMA4B FKBP9 PLA2G4A ATP2A3 RCN1 PFDN6 PPIL1 MOGS GTF2I FBLN5 ITPA AK4 FSCN1 NARS1 NIFK EMG1 POLR2A TRIM29 RRM2 TBCB GUK1 ALDH5A1 UBAP2L LDLR TTC1 PRMT1 UFM1 PACSIN2 UROD HAT1 MAVS RBM3 BCCIP S100A4 CSDE1 GLB1L2 CSTF3 VNN1 MRPL46 GNL3 MRPL21 PBDC1 SERPINA1 CASP6 ATP6V0D1 TPPP3 SMARCA4 DPM1 ATP5ME HIBADH PUM3 CRNKL1 SPTBN2 CEACAM6

Column: MOL2-18-62-s004.xlsx-Table_S2-Gene
Caption: were designed and characterized as described in [64]. Primer sequences are presented in Table **S2**  Table S2. Primer sequences and PCR efficiencies of all primer sets used in this study  Click here for additional data file
Genes (18): MMP7 SF3A1 HPRT1 SPARC CD44 HIF1A ITGA6 LAMA3 MRPL19 EP300 PTMA EPAS1 LAMB3 CEACAM6 LAMC2 CDH1 MYC CEACAM5

Column: MOL2-18-62-s002.xlsx-Table_S6-Gene
Caption: OxPhos gene set (52 out of 60 genes) was increased upon CD44 kd (Table **S6**)  Table S6. Oxidative phosphorylation (OxPhos) genes differentially expressed between HT29 Luc vs. CD44 kd xenograft tumors  Click here for additional data file
Genes (60): NDUFB6 NDUFA11 COX6B1 NDUFA1 NDUFA2 UQCRHL COX5B NDUFA3 ATP6V0A2 NDUFB5 NDUFB7 UQCRB ATP6AP1 UQCRC2 ATP6V0A1 COXFA4 UQCR10 NDUFA8 NDUFB4 NDUFS4 UQCRH NDUFC2 ATP6V1C2 NDUFAB1 NDUFB2 LHPP NDUFA12 NDUFB3 PPA2 ATP6V0D1 NDUFS7 ATP6V0E2 ATP6V1E2 NDUFS5 SDHB NDUFB11 SDHC NDUFA6 ATP6V1E1 NDUFB8 COX7C COX8A COX17 UQCRQ NDUFB9 NDUFS3 COX4I1 ATP6V1G1 TCIRG1 UQCR11 COX6A1 NDUFA9 ATP6V1D CYC1 ATP6V1A PPA1 NDUFB1 ATP6V1F COX7A2 COX6C
